Source: Rummagene, which extracts columns of genes from supplementary tables. Genes are given as human symbols even where the study used another organism, and not in the table's order.

Genes (6): DVL2 NEDD4L NFKBIB PIDD1 RRAGA RRAGD
Column: NIHMS2075948-supplement-MMC1.pdf-1-Promoter

Paper: PMC12204802
